Paper: PMC8945220
Gene lists read by software from the paper's tables and supplementary files (Rummagene). Names were converted to human gene symbols, whatever the organism studied; row order is not kept.

Column: antioxidants-11-00589.nxml--ID
Caption: for iron homeostasis, and 13 DAPs in Cluster 8 were enriched for redox reactions (**Table 1**)  DEPs involved in immune response, iron homeostasis, and redox reaction in the liver under hypoxia–reoxygenationCAFS_HM_T_00069923C3CFBMPOmmp13MMP9rnasel3HMGB3RHOGLYZL1EFNB1CASP1GLULdapl1-balcama--CAFS_HM_T_00047854FerMCAFS_HM_T_00005616HO-1CYP1A1CYP3A27CYP4V2CYP4V3CYP8B1CYP39A1ACOX3DEGS1HSD11B2Tdo2aTmem195
Genes (18): HMOX1 CASP1 HSD11B2 CYP1A1 LYZL1 CYP8B1 RHOG HMGB3 GLUL C3 MPO MMP9 CYP4V2 EFNB1 ACOX3 CFB CYP39A1 DEGS1
